Gene lists read by software from the paper's tables and supplementary files (Rummagene). Names were converted to human gene symbols, whatever the organism studied; row order is not kept.

Genes (40): HHEX, VEGFA, COL5A1, RBMS1, PKN2, CDKAL1, ADAM30, IGF1, BCL11A, G6PC2, SLC30A8, EXT2, PPARG, MTNR1B, ADRA2A, GCK, ADCY5, THADA, PRC1, TCF7L2, NOTCH2, ADAMTS9, FADS1, IRS1, KCNJ11, SLC2A2, KCNQ1, JAZF1, PROX1, CRY2, WFS1, LTA, MADD, TP53INP1, FTO, GCKR, IGF2BP2, C2CD4B, IL13, DCD
Column: oncotarget-07-59029.nxml--Gene; oncotarget-07-59029.nxml--Unnamed_1; oncotarget-07-59029-s003.xlsx-Sheet1-Unnamed_1; oncotarget-07-59029-s002.xlsx-Sheet1-Unnamed_1; oncotarget-07-59029-s005.xlsx-Sheet1-Unnamed_1; and 1 more
Caption: Fifty-eight variants were selected based on the GWAS for T2D [8**4**]  Selected type-2 diabetes-related SNPsADAM30ADAMTS9ADCY5ADRA2AARAPI, CENTD2BCL11ACDC123, CAMK1DCDKAL1CDKN2A-2BCOL5A1CRY2DCDEXT2FADS1FAM148BFLJ39370FTOG6PC2GCKGCKRHHEXHMGA2HNF1A (TCF1)HNF1B (TCF2)IGF1IGF2BP2IL13IRS1JAZF1KCNJ11KCNQ1KCNQ1OT1LTAMADDMCR4MTNR1BNOTCH2PKN2PPARGPRC1PROX1RBMS1SLC2A2SLC30A8TCF7L2THADATP53INP1TSPAN8VEGFAWFS1

Genes (42): IL13, THADA, COL5A1, PROX1, PKN2, ADCY5, KCNQ1, JAZF1, PRC1, MADD, NOTCH2, GCK, HMGA2, G6PC2, C2CD4B, LTA, ADRA2A, GCKR, KCNJ11, WFS1, IGF1, SLC2A2, ADAM30, TP53INP1, ADAMTS9, BCL11A, RBMS1, TCF7L2, FADS1, VEGFA, TSPAN8, EXT2, HHEX, CRY2, IGF2BP2, PPARG, DCD, CDKAL1, SLC30A8, FTO, MTNR1B, IRS1
Column: oncotarget-07-59029.nxml--Gene_name

Genes (417): ZNF318, LRRC8B, BCL11A, CALCOCO1, H2AZ2, VGLL4, METTL5, PSMC3, TANK, NFKBIE, TSSC4, PGAP2, ACSL5, TRIAP1, CKAP5, FAM162A, SLC49A4, ZCCHC10, MRFAP1L1, CCDC121, FNBP4, RAB3IL1, PARP14, PARP9, TAX1BP1, STK17A, PRKCI, NUCB2, TMBIM4, DGKZ, PPM1G, FADS1, NUP160, PHGDH, IDE, GBP3, CDH17, PPM1B, LARP7, RPL22L1, DHTKD1, CHD9, MRPS2, RPL23, P2RY6, C12orf43, HOXA5, TBCCD1, HNF1A, PMAIP1, ZDHHC6, PREPL, AARS2, WDR5, RBMXL1, SLC35F6, KDM2B, ASRGL1, CGREF1, ESRP1, HOXC4, E2F3, GRPEL1, LASP1, SRF, ZNF385A, GTSF1, PRICKLE2, S100P, TJAP1, CPSF7, NOTCH2, FURIN, HPS5, DDB2, GNPTAB, FASTKD4, COPZ1, IQGAP1, CTSD, MYO1G, PPP2R5D, MRPL45, MAP3K13, CNPY3, HNRNPUL2, SERGEF, UPF2, NUP98, LEAP2, SDHAF2, HSP90AB1, COL4A4, SLC4A1AP, PIK3C2A, NAP1L4, DEMA1, YIPF3, CDC123, MBOAT1, RHBDD1, INPPL1, TSEN2, EIF2B4, NGRN, LACTB, CREB5, PPIA, TMEM109, FASTKD1, DNAJB11, CAND2, ATXN7, SLC15A3, USP6NL, MED17, TMEM179B, ABCC10, STK39, HSPBAP1, TMED4, EPOP, RAD50, ATRAID, UBE2D4, YKT6, CDKN1C, MRFAP1, MYOF, SLC39A13, GEM, GTF2B, TMEM223, SLC5A6, OPTN, TMEM216, FAM241A, IGF1, AATF, SKIL, PEX16, HSD17B12, GBP2, POLR2G, LEMD3, CAD, ECHDC3, DUSP5, GBP1, API5, KYAT3, PURB, TRA2B, MPV17, SLC35B2, GTF3C2, PSMD6, UQCRQ, RNF121, CENPA, TBC1D15, PHOSPHO2, CASP7, AHNAK, MAN2B2, PEX39, GBP5, NCKAP1L, MRPL33, CHPT1, FAABTP, GATC, CAMKMT, EIF3H, SHOC2, SLC22A4, BLVRA, ANGEL2, COQ5, MLLT6, NUDCD3, ZNF195, SENP2, VPS13C, BKGD, TADA2B, SMNDC1, CRTC3, ITGA5, MC4R, NUP37, DDX56, VPS37C, DBNL, KIF3A, PDIA5, HNF1B, FCHSD2, HACD4, TMEM41A, IRF1, SSB, STARD10, FCN1, SAAL1, PRPF19, GCN1, MEA1, BBIP1, C11orf96, PRC1, RNF10, SRSF9, CDKAL1, ZNF408, SMCO4, TAMM41, RXRA, DRAM1, BAZ2B, NUDT5, PSMB3, SMYD2, TMEM138, WFS1, SOCS7, BLOC1S4, AEBP1, SUPT7L, SLCO3A1, HSPA4, DPY19L4, TMEM258, LSP1, ANAPC15, NDUFS3, SOX4, KLHL9, TRPM5, RNF34, MRPL14, SHROOM1, TTC9C, SLC36A4, CELF1, DNPH1, SRCIN1, URGCP, MOB2, SNX17, MAD2L1BP, PEX6, BTAF1, RORA, P2RX4, LRPPRC, SLC67A1, EML3, MAN2A2, TIFA, GPAM, MIX23, MYLK, MRPS18A, CEP55, CD82, GPN1, XPO5, HDDC3, HNRNPA1, ZNF512, LLPH, TBC1D14, ZNF513, LY75, KBTBD4, MED30, HIBADH, ARAP1, KIF11, PHLDA2, C3orf70, PSMD14, LMAN1, SLC35C1, BABAM2, PLEKHB1, TP53INP1, MKRN2, THOC7, TUT1, ZMIZ2, ATG16L2, GPR160, DYNLL1, CERS6, WASHC3, RPS6KC1, ATG13, POP5, AP1AR, PPIG, CSTPP1, CIB1, DUSP14, ACADS, C11orf58, PLEKHA7, ZBTB3, RRP36, NRBP1, PTCRA, RCCD1, KIAA0232, PLB1, MDK, AKTIP, TAF1D, EIF4A2, BRD3, UQCC3, PTPMT1, PLEKHF2, PKN2, IRS1, SPPL3, B3GAT3, RAF1, SEMA4B, CUL7, VIRMA, UNC119B, TTC17, BLM, HOXA7, UBXN1, UNC45A, IQSEC1, PEX13, PPP1R26, TMEM63B, ARFGAP2, POLR1C, TBC1D30, VPS33B, JAZF1, ALKBH3, RBKS, PDCD4, SYNRG, ZFC3H1, INTS8, ZFP36L2, FTH1, FOLR2, MTA3, PHF21A, BRD3OS, CCDC14, VPS8, CD81, EXOC6, LRRC8C, CBX5, THADA, LAMTOR1, SPC25, HELB, MTCH2, PIP4K2B, SETD1B, CYB561A3, MLEC, CISD3, CWC25, VEGFA, OST4, POLD2, AMBRA1, TMEM214, EHHADH, UBR3, CARS1, MADD, DTX3L, CCM2, RAD21, FADS3, KLHDC3, CCNE2, KPNA1, PARP15, DHRS9, DDB1, MRPL23, RAB21, EXT2, AGBL5, GANAB, INTS5, CCDC86, ACP2, P4HA2, GTF2H1, ARHGAP1, RBMS1, FEN1, CDC5L, IDH2, MRPL2, PREB, UTP23, EXT1, PHC3, ANAPC5, SMC3, FTO
Column: oncotarget-07-59029-s001.xlsx-Sheet1-Unnamed_6
Caption: using eQTL data on plasma cells from 665 German MM patients (P = 0.60; **Supplementary Table S1**)

Paper: PMC5312293
